Paper: PMC9988582
Source: Rummagene, which extracts columns of genes from supplementary tables. Genes are given as human symbols even where the study used another organism, and not in the table's order.

Column: main.nxml--No
Caption: 0.18, and all of the information of the 22 identified constituents is summarized in **Table 2**  The main molecular descriptors for the potential active componentsCD1CD2CD3CD4CD5CD6CD7CD8CD9CD10CD11CD12CD13CD14CD15CD16CD17CD18CD19CD20CD21CD22CD23CD24CD25CD26CD27
Genes (19): CD5, CD19, CD7, FUT4, CD9, CR2, CD2, MME, CD4, CD8A, CD14, CD24, CD6, ANPEP, ITGB2, FCER2, DPP4, CD22, CD27
